Paper: PMC10235698
Gene lists read by software from the paper's tables and supplementary files (Rummagene). Names were converted to human gene symbols, whatever the organism studied; row order is not kept.

Column: fimmu-14-1197133.pdf-2-1Target_gene
Genes (22): ACTB ATG5 BECN1 CASP1 CAT CXCL8 GPX1 GSDMD GSTP1 HMOX1 HMOX2 IL18 IL1B NFKB1 NFKBIA NLRP3 NQO1 SOD1 SOD2 SOD3 SQSTM1 TLR4
